Gene lists read by software from the paper's tables and supplementary files (Rummagene). Names were converted to human gene symbols, whatever the organism studied; row order is not kept.

Genes (13): CD19, CD2, CD4, CD40, CD5, CD52, CD8A, CD99, CX3CR1, ITGB2, MME, VCAM1, XCR1
Column: 41467_2022_29450_MOESM15_ESM.xlsx-TEM_CD8__prot-Protein
Caption: validated at the protein level using CITE-seq analysis (Fig. 6g and Supplementary Data 12, **13**)  Supplementary Data 13

Genes (5): CD2, CD52, CD69, CD99, KLRD1
Column: 41467_2022_29450_MOESM15_ESM.xlsx-TMRA_CD8__prot-Protein
Caption: validated at the protein level using CITE-seq analysis (Fig. 6g and Supplementary Data 12, **13**)  Supplementary Data 13

Genes (38): ARL4D, CD72, CKS2, CLEC2B, COCH, DHRS9, DNA2, ERAP2, FGR, FUT7, H1-5, HLA-B, HLA-DPA1, HLA-DPB1, HLA-DRB1, HLA-DRB5, ID3, JCHAIN, JUNB, KLK1, LCK, LY6E, MT1X, PARP15, PCDH9, PDCD4, PLAC8, PTPN1, RAB29, RASA4, RASSF6, RNF141, RPS4X, RPS4Y1, S100A10, TEX9, TTN, VPREB3
Column: 41467_2022_29450_MOESM13_ESM.xlsx-B_cells_memory-Gene
Caption: CD79A (upregulated) and CCR7, CD80, CD86, and CCL17 (downregulated) (Fig. 6f and Supplementary Data **11**)  Supplementary Data 11

Genes (6): HLA-B, HLA-DPA1, HLA-DRB5, MT-ND6, RPS10, RPS4Y1
Column: 41467_2022_29450_MOESM13_ESM.xlsx-B_cells_naive_activated-Gene
Caption: CD79A (upregulated) and CCR7, CD80, CD86, and CCL17 (downregulated) (Fig. 6f and Supplementary Data **11**)  Supplementary Data 11

Genes (27): AAGAB, B2M, CD74, CD96, COBLL1, COTL1, GPX1, HLA-B, HLA-C, HLA-DPA1, HLA-DQB1, HLA-DRB5, HLA-E, HLA-F, IFITM1, IGLL5, ISCU, MT-CYB, MT-ND2, PARP14, PGLS, RPL10A, RPS10, RPS26, RPS4Y1, TCL1A, YBX3
Column: 41467_2022_29450_MOESM13_ESM.xlsx-B_cells_naive-Gene
Caption: CD79A (upregulated) and CCR7, CD80, CD86, and CCL17 (downregulated) (Fig. 6f and Supplementary Data **11**)  Supplementary Data 11

Genes (611): A1BG, ABCC1, ABHD12, ABI1, ACE, ACOT2, ACP5, ACTN1, ADA2, ADAM15, ADAM8, ADAMTS14, ADD3, ADI1, ADORA2B, ADRB2, AGA, AHNAK, AIF1, AK4, AKAP13, ALDH1A1, ALDH2, ALDOA, ANKLE2, ANKRD1, ANKRD28, ANKRD39, ANPEP, ANXA1, ANXA2, ANXA4, ANXA5, ANXA6, AOAH, APBB2, APH1A, APLP2, APOC1, APOE, APOL3, ARHGAP45, ARHGDIB, ARID3A, ARL6IP1, ARSA, ASAH1, ASB3, ASNS, ATF3, ATN1, ATP5F1E, ATP5ME, ATP5MK, ATP6AP1, ATP6AP2, ATP6V0C, ATP6V1H, AURKAIP1, B2M, BARD1, BAZ1A, BAZ1B, BCAT1, BCL2A1, BCL2L11, BCL3, BHLHE40, BLNK, BLVRA, BLVRB, BSCL2, BSG, C18orf32, C1QA, C1QB, C1QC, C1orf162, C5AR1, CALHM6, CALR, CAPG, CASP5, CAT, CBX6, CCL23, CCL3, CCL3L3, CCL4, CCL4L2, CCL5, CCL8, CCND1, CCNI, CCNL1, CCPG1, CD163, CD163L1, CD200R1, CD209, CD36, CD37, CD47, CD52, CD58, CD59, CD63, CD68, CD74, CD81, CD82, CD83, CD9, CD99, CDA, CDK10, CDKN2B, CDV3, CENPP, CFD, CHCHD3, CHCHD7, CIBAR1, CLEC12A, CLEC4A, CLTA, CLU, CNPY3, COL6A1, COPS8, COQ10B, COX6C, COX7C, COXFA4L3, CPED1, CPNE9, CREB5, CRIM1, CRTAP, CSF2RA, CSNK1G2, CSRNP1, CTSA, CTSB, CTSC, CTSD, CTSH, CTSL, CTSS, CTSZ, CTTN, CXCL1, CXCL10, CXCL5, CXCL8, CXCL9, CYB561A3, CYB5R3, CYBB, CYFIP1, DAB2, DAPK1, DARS1, DAZAP1, DAZAP2, DCSTAMP, DDOST, DDX3Y, DNAJB9, DNASE2, DOCK8, DSC2, DUSP1, DUSP10, DUSP2, ECH1, EGR1, EIF1AX, EIF3B, EIF3J, EIF4EBP1, ELOA, ELOVL1, EML4, EMP1, ENO1, ENPP2, EPHB2, EREG, ERP29, ETV6, FABP5, FAM114A2, FAM20A, FAM20C, FAU, FCGR1A, FCGR2B, FCN1, FGL2, FKBP2, FLNA, FLYWCH2, FMNL1, FN1, FOS, FOSB, FOXO1, FRMD4B, FTL, FUCA1, FURIN, FXYD5, FZD2, GABARAPL1, GADD45B, GATD3, GCLM, GDF15, GIMAP4, GLA, GLB1, GLIPR1, GLMP, GM2A, GNB1, GNG10, GPAA1, GPCPD1, GPN3, GPNMB, GPR68, GPR84, GPX1, GRN, GSDMD, GSDME, GSTM1, GSTP1, GTF2H2, GUSB, H1-10, H2AC11, H2AC14, H4C3, HCLS1, HDGF, HEXA, HIF1A, HINT1, HLA-A, HLA-B, HLA-C, HLA-DMB, HLA-DPA1, HLA-DQB1, HLA-DRA, HLA-DRB5, HLA-E, HLA-F, HM13, HMGA1, HMGB1, HSD11B1, HSD17B12, HSPA8, HSPA9, HTRA4, HVCN1, ID2, ID3, IDS, IER3, IFI16, IFITM2, IFITM3, IFNGR2, IFRD1, IGFLR1, IGSF6, IL1B, IL1R1, IL21R, IL3RA, IL7R, INSIG1, IPMK, IQGAP1, JMJD1C, JUN, JUNB, JUP, KCMF1, KCNE3, KIF1C, KLF3, KLF6, KRCC1, KYNU, LAMP2, LAPTM5, LCP2, LGALS2, LGALS3, LILRA2, LILRB2, LIPA, LITAF, LOC102724594, LTA, LTA4H, LXN, LY6E, LYN, LYZ, M6PR, MAFG, MAN2B1, MAP2K2, MAP2K7, MED31, MEI1, METAP2, MGLL, MGST2, MGST3, MIEN1, MIF, MLST8, MMP25, MMP9, MPDU1, MRPL41, MRPL52, MRPL54, MRPS6, MS4A1, MSC, MSLN, MT-ATP6, MT-ATP8, MT-CYB, MT-ND1, MT-ND2, MT-ND4, MT-ND4L, MT2A, MTHFD2, MUC1, MX1, MYADM, MYD88, MYL6, NAA38, NAIP, NBPF14, NCBP3, NCF2, NCF4, NDUFA11, NDUFB1, NDUFS5, NFAM1, NFIC, NFKBIA, NFKBIZ, NIBAN2, NISCH, NME4, NOP10, NQO2, NR4A2, NT5C3B, NUPR1, OLFML2B, OPTN, ORAI2, OSTM1, OTUD1, OTUD4, P2RX7, P2RY11, P2RY6, P4HA1, PBRM1, PCK2, PCMT1, PDE4DIP, PDIA3, PELI1, PHGDH, PIGX, PIK3AP1, PIM1, PLAAT4, PLAU, PLAUR, PLBD1, PLD1, PLK3, PLPP3, PLSCR1, PLXDC2, PMAIP1, PNPLA8, PNRC1, POLR2L, POMZP3, PPA1, PPP1R15A, PPP1R15B, PPT1, PREX1, PSAP, PTGER4, PTMS, PVALB, RAB5IF, RABGGTA, RASA4, RBP1, RBPJ, RCC2, REST, RETREG2, REX1BD, RILPL2, RIPK2, RNASE1, RNASEK, RNF13, RNF138, RNF213, RNH1, ROMO1, RPL10A, RPL13, RPL22L1, RPL27A, RPL28, RPL31, RPL32, RPL34, RPL35, RPL35A, RPL36A, RPL37, RPL39, RPL41, RPL8, RPLP1, RPLP2, RPN1, RPN2, RPS10, RPS12, RPS13, RPS15, RPS15A, RPS19, RPS2, RPS21, RPS24, RPS25, RPS26, RPS27, RPS27A, RPS28, RPS29, RPS4X, RPS4Y1, RPS8, RRM2, RTN3, S100A10, S100A11, S100A8, S100A9, S100P, SAMSN1, SASH1, SCARB1, SCARB2, SCP2, SCPEP1, SCRN1, SDC2, SDC3, SDCBP, SDHB, SELENOM, SELENOO, SERF2, SERINC5, SGK1, SH2B2, SHMT2, SIGLEC1, SIGLEC15, SIRPA, SIRPB1, SLAMF1, SLC11A2, SLC12A4, SLC15A3, SLC16A10, SLC16A3, SLC1A5, SLC25A13, SLC25A40, SLC2A3, SLC2A9, SLC30A1, SLC39A11, SLC43A2, SLC5A3, SLC66A3, SLC75A1, SLC7A11, SLC7A7, SLF2, SMAP2, SMG6, SNRPD2, SNX6, SOAT1, SOD2, SPESP1, SPG7, SPINT2, SPRED1, SRGN, SRRM1, ST3GAL1, ST3GAL2, STAB1, STK17B, STMP1, STX10, STX5, TAGAP, TAGLN2, TDP2, TENT4A, TGFBI, THBS1, TIMM23, TIMP1, TIPARP, TKT, TMA7, TMBIM1, TMEM115, TMEM170A, TMEM176A, TMEM176B, TMEM230, TMEM258, TMEM259, TMEM38B, TMEM59, TMSB10, TNF, TNFAIP3, TNFRSF18, TNFRSF4, TNFSF13, TNIP3, TOMM7, TRAF1, TRAPPC1, TREML4, TRIM56, TSC22D2, TSPAN33, TSPAN4, TSPO, TSTD1, TTLL12, TUBA4A, TXLNB, TXN, TXNIP, TYMP, TYROBP, U2AF1, UBA52, UBC, UBE2C, UBXN4, UCHL1, UQCR11, UQCRB, UROD, UTY, VAMP5, VAT1, VCAN, VIM, VMO1, VPS26A, WDR1, WDR74, XRCC6, YARS1, ZFP36, ZFP36L1, ZNF385A, ZNF577, ZNG1A, ZRSR2
Column: 41467_2022_29450_MOESM13_ESM.xlsx-cDC1-Gene
Caption: CD79A (upregulated) and CCR7, CD80, CD86, and CCL17 (downregulated) (Fig. 6f and Supplementary Data **11**)  Supplementary Data 11

Genes (5): DDX3Y, HLA-B, RPS26, RPS4X, RPS4Y1
Column: 41467_2022_29450_MOESM13_ESM.xlsx-iNKT_cells-Gene
Caption: CD79A (upregulated) and CCR7, CD80, CD86, and CCL17 (downregulated) (Fig. 6f and Supplementary Data **11**)  Supplementary Data 11

Genes (623): A2M, A4GALT, ABHD16A, ABHD5, ABI1, ACAA1, ACADVL, ACAT2, ACO1, ACO2, ACOT2, ACP5, ACSL5, ACTN1, ADAMDEC1, ADIPOR1, AGAP9, AHRR, AIF1, AK1, AK4, AKR1A1, ALAS1, ALDH1A1, ALDH2, ALDOA, ALG8, ANAPC13, ANKRD28, ANKRD54, ANPEP, ANXA1, ANXA2, APH1A, APLP2, APOC1, APP, ARF1, ARF4, ARFIP1, ARHGAP18, ARL6IP5, ARRDC1, ASAH1, ATP1B3, ATP5F1B, ATP5F1E, ATP6AP1, ATP6V0C, ATP6V1B2, AUP1, B2M, BCL10, BCL11A, BCL2A1, BECN1, BHLHE40, BNIP3L, BRD10, BSCL2, BSG, BZW1, C12orf57, C1QB, C1orf174, C5AR1, CALU, CAMK1, CAPG, CAPN2, CASP3, CAT, CCDC69, CCL3L3, CCL4, CCNI, CCNL1, CCPG1, CCRL2, CD151, CD164, CD300A, CD37, CD40, CD44, CD46, CD52, CD53, CD55, CD58, CD63, CD68, CD81, CD83, CD86, CD9, CDC50A, CDS2, CEBPD, CERT1, CFD, CHCHD6, CHI3L1, CHMP5, CHST11, CHST13, CIRSR, CISH, CLEC10A, CLEC5A, CLIC2, CLN3, CMTM6, CNBP, CNPPD1, COL23A1, COL6A1, COMMD10, COPG1, COXFA4L3, CPM, CPNE3, CPNE9, CPOX, CREG1, CRELD1, CSNK1D, CSTA, CSTB, CTBS, CTSA, CTSB, CTSD, CTSL, CXCR4, CYB5R3, CYBRD1, CYC1, CYCS, DAZAP2, DCTN1, DDOST, DDX3Y, DEMA1, DNAJC10, DNASE2, DNM3, DPAGT1, DPM1, DUSP1, DUSP2, DYNLT1, ECE1, EDEM2, EEF1A1, EEF1G, EEF2, EIF3C, EIF3E, EIF3F, EIF3L, EIF4A2, EIF4A3, EIF4H, EIF5A, ELOVL1, ELOVL5, ELP5, EMC3, EMC4, EMP1, ENO1, ENO3, ENTHD1, EPHB1, EPHB2, EPOR, ERP29, ETV5, EWSR1, FABP5, FAIM, FAM20C, FARSA, FCER1G, FCHO2, FDX1, FGR, FKBP15, FN1, FOLR2, FOS, FOXRED1, FSAF1, FTL, FUCA1, FXYD6, FYTTD1, G6PD, GAL, GALNT11, GAS7, GBP5, GCA, GCLC, GDF15, GGH, GGNBP2, GHITM, GK, GLA, GLB1, GLB1L, GLMP, GM2A, GNAI3, GNPAT, GORASP2, GPC4, GPCPD1, GPI, GPN3, GPNMB, GPR108, GPR183, GPR68, GPX1, GPX4, GRN, GSTM1, GSTP1, GUSB, GYPC, HADHA, HAGH, HAMP, HERC5, HEXA, HLA-A, HLA-B, HLA-C, HLA-DMB, HLA-DPA1, HLA-DQA1, HLA-DQB1, HLA-DRA, HLA-DRB5, HLA-E, HLA-F, HM13, HMG20B, HMGA1, HNRNPA2B1, HNRNPF, HPSE, HS3ST2, HSBP1L1, HSD17B12, HSD17B4, HSF1, HSPA8, HSPA9, HTATIP2, ICAM1, IDH1, IDH2, IER3, IFIH1, IFIT2, IL10RB, IL1R2, IRF1, ISCU, JAK1, JOSD2, JUN, JUNB, KCNJ5, KCNMA1, KCTD12, KDELR1, KDELR2, KDM5D, KLF10, KLF4, KLHDC8B, KLHL6, KYNU, LACC1, LAMP2, LAPTM4A, LDAF1, LDHA, LDHB, LDLRAP1, LEPROT, LGALS3, LILRA2, LILRB3, LIMD2, LIPA, LMBRD2, LRPAP1, LRRC59, LRRFIP1, LST1, LTA4H, LTBR, LYN, LYZ, M6PR, MAN2B1, MAP2K3, MBD3, MBP, MBTPS2, MCEMP1, MDK, MGST2, MICAL1, MID1IP1, MILR1, MKKS, MME, MMP9, MOB4, MORC3, MPDU1, MPEG1, MREG, MRO, MRPL51, MS4A4A, MS4A7, MSLN, MT-ATP8, MT-CO2, MT-CYB, MT-ND2, MT-ND4, MT-ND4L, MT1F, MT1G, MT1H, MT1X, MT2A, MTHFD1, MTHFS, MUC1, MVP, MYADM, MYD88, MYL6, NAA20, NAAA, NAPA, NAPG, NARS1, NBN, NCF1, NCK1, NCSTN, NDUFV2, NEK6, NEU1, NFKBIA, NICOL1, NISCH, NME2, NME4, NOC2L, NPM1, NQO2, NREP, NRP2, NT5DC2, NUP107, NUP50, NUPR1, OLR1, OPTN, ORAI2, OS9, OSBPL8, OSCAR, P2RY1, P2RY6, P4HB, PABPC1, PDCD6IP, PDK1, PDPR, PDXDC1, PEDS1, PELI1, PFN1, PGD, PGK1, PHACTR1, PHGDH, PHYH, PIGT, PIK3AP1, PIM1, PIM3, PKM, PLAU, PLAUR, PLBD1, PLD3, PLIN2, PLK3, PLP2, PLPP3, PLXNB2, POLR2L, POR, POU2F2, PPIA, PPP1R10, PPP1R11, PPP1R15A, PRDM1, PRDX1, PRDX3, PRDX5, PRDX6, PRPF18, PRRC2C, PRUNE2, PRXL2A, PSAP, PSD3, PSMB8, PSMB9, PSMC6, PSMD8, PTAFR, PTMA, PTP4A2, PTPN6, QKI, RAB20, RAB5A, RAB6A, RAB7A, RABGGTA, RAD23A, RAP1B, RARRES1, RASAL1, RBBP9, RBFA, RDH11, RDH13, REEP5, RFX5, RIPK2, RMDN3, RNASE1, RNASET2, RNF130, RNF149, RNH1, RPA1, RPL28, RPL34, RPLP0, RPS26, RPS28, RPS4Y1, RRP7A, S100A11, S100A12, S100A4, S100A6, S100A8, S100A9, S100P, S1PR2, SAMSN1, SAP18, SARAF, SAT1, SCPEP1, SDCBP, SDF4, SDHA, SDHC, SDHD, SDS, SEC31A, SECISBP2L, SEMA6B, SERINC1, SERINC2, SERPINE1, SGK1, SGK3, SH3BP5, SIRPB1, SLC10A3, SLC16A3, SLC1A5, SLC25A3, SLC29A1, SLC29A3, SLC31A2, SLC35E3, SLC35F5, SLC43A3, SLC66A3, SLC75A1, SLC7A8, SLMAP, SMIM30, SNX2, SOAT1, SPATC1L, SPG21, SPTLC1, SQSTM1, SRGN, SRP9, SRSF5, ST14, STAB1, STAC, STIP1, STXBP2, SULT1A1, SYPL1, TADA2A, TAF13, TAF9, TAGAP, TAGLN2, TAP1, TAPBP, TARS1, TAX1BP1, TAX1BP3, TBC1D1, TBKBP1, TCN2, TECR, TESC, TFEB, TFRC, TGFBI, TGIF1, THBS1, THRAP3, TIFAB, TIMP1, TKT, TM2D1, TM4SF19, TMBIM1, TMBIM6, TMED2, TMED4, TMED9, TMEM14C, TMEM191B, TMEM230, TMEM243, TMEM38B, TMEM43, TMEM80, TMEM97, TMSB4X, TMX4, TNFRSF12A, TNFRSF21, TNFRSF4, TNFSF13, TOM1, TOMM40, TOR3A, TPT1, TREML4, TRIM69, TSC22D2, TSPAN3, TSTD1, TWF2, TYROBP, UBC, UBE2A, UBE2D3, UBE2E2, UBL7, UFL1, UNG, UQCRC2, UROD, UTY, UXS1, VAT1, VEGFB, VIM, VMA12, VMO1, VPS13A, VPS37A, VSIG4, VWA5A, WARS1, WDR48, WDR75, WSB1, XPO6, XRCC6, ZFP36, ZNF180, ZNF385A, ZNF704, ZNF714, ZNF875, ZNG1A, ZP3, ZZZ3
Column: 41467_2022_29450_MOESM13_ESM.xlsx-Macrophages-Gene
Caption: CD79A (upregulated) and CCR7, CD80, CD86, and CCL17 (downregulated) (Fig. 6f and Supplementary Data **11**)  Supplementary Data 11

Genes (78): ACTG1, ATP5F1E, ATP5MF, ATP5MJ, B2M, BAZ1B, BST2, CALM2, CCT5, CDK6, CHCHD2, COPS3, CYBA, DBI, DDX21, DUSP1, ESD, FOS, GAPDH, GLO1, GNLY, GSPT1, GZMB, H2AZ1, HLA-B, HLA-C, HMGB2, HNRNPA2B1, HNRNPAB, HSP90AB1, IDS, IFITM3, JUN, KPNA6, LTA, MCM5, MIF, MRPL33, MRPL43, MT-CO1, MT2A, NOP16, NOP56, PSMB6, PSMD11, PSMD8, PUM3, RAN, RANBP1, RPIA, RPL28, RPL37A, RPS17, RPS18, RPS21, RPS26, RPS3A, RPS4X, RPS4Y1, RRP7A, SNRNP35, SNRNP40, SNRPB, SNRPD1, SNRPE, SUCLG2, TIMM10, TIMM17A, TOMM40, TUBA1B, TUBB, TUBB4B, TXNL4A, TYMP, UBE2N, VIM, WARS1, ZFX
Column: 41467_2022_29450_MOESM13_ESM.xlsx-MAIT_cells-Gene
Caption: CD79A (upregulated) and CCR7, CD80, CD86, and CCL17 (downregulated) (Fig. 6f and Supplementary Data **11**)  Supplementary Data 11

Genes (611): A1BG, A2M, AAMP, ABHD14B, ABHD16A, ABI3, ACAA1, ACIN1, ACO2, ACRBP, ACSS2, ACTB, ACTG1, ACTR3, ADA2, ADAM19, ADAP2, ADD3, ADGRE5, ADGRG7, ADH5, ADK, AIG1, AKIRIN1, AKIRIN2, ALDH1A1, ALDH2, ALDOA, ALOX5AP, ANKRD28, ANKRD42, ANPEP, ANXA1, ANXA6, AOAH, AP2A2, AP3B1, AP3M1, APBB1IP, APH1A, APLP2, APOC1, APOE, APPL1, ARF4, ARHGDIB, ARPC1B, ARPC3, ASAH1, ASXL2, ATF3, ATP1B1, ATP1B3, ATP5F1A, ATP5F1B, ATP5ME, ATP6AP1, ATP6V0C, ATP6V0D1, ATP6V1D, B2M, B4GALT1, BABAM2, BAG4, BCKDHA, BEX4, BHLHE40, BICD2, BLVRB, BNIP3L, BSCL2, BSG, BTD, BTG2, C1GALT1C1, C1QA, C1QB, C1QC, C1orf162, C2, C2orf69, CACFD1, CADM1, CALM2, CALR, CAMK1D, CAP1, CAPN1, CAPN2, CARD9, CASP1, CAT, CCDC18, CCL18, CCL3, CCL4L2, CCL7, CCL8, CCNH, CCNI, CCNL1, CCPG1, CCR1, CD14, CD164, CD2BP2, CD36, CD37, CD4, CD52, CD59, CD68, CD74, CD83, CDK1, CEP170, CERS2, CFP, CHCHD10, CHCHD6, CHMP1B, CHST13, CHTF8, CISH, CITED2, CLEC11A, CLEC5A, CLIC1, CLIP1, CLMN, CLTC, CMTM6, CNN2, COPS4, CORO1A, COX17, CPNE3, CPVL, CREB5, CREG1, CRIM1, CRTAP, CRYZ, CSF1R, CSF3R, CSNK1A1, CSRNP1, CST3, CTSA, CTSB, CTSC, CTSD, CTSH, CTSS, CUTA, CXCL1, CXCL10, CXCL5, CXCR4, CYB5R3, CYBB, CYBRD1, CYFIP1, CYP27A1, CYP4V2, DAB2, DARS1, DAZAP2, DCAF12, DDOST, DDRGK1, DDX3Y, DDX43, DDX5, DECR1, DEMA1, DHRS4L2, DHRS9, DHX30, DMXL2, DNAAF11, DNASE2, DOCK2, DOCK8, DONSON, DPP3, DPP7, DRAM2, DUSP1, DUSP2, DUSP3, DYSF, EEF1A1, EEF1G, EEF2, EGR1, EIF1AX, EIF1AY, EIF2S1, EIF3E, EIF3L, EIF5A, ENG, ENO1, ENSA, ENTPD1, EPRS1, ERLIN2, ERP29, ERP44, ESD, ETF1, FAH, FAM13A, FCGR2A, FCGR2B, FCN1, FES, FGL2, FIZ1, FKBP15, FN1, FOLR2, FOS, FOSB, FTH1, FUCA2, GADD45B, GALC, GAPDH, GATD3, GBP1, GDI2, GET3, GHITM, GIMAP1, GLA, GLB1, GLIPR1, GLMP, GLUL, GM2A, GMDS, GNAI3, GNPDA1, GOLGA1, GOLGA7, GPI, GPN3, GPNMB, GPR34, GPR68, GPR84, GRN, GSTM1, GSTM4, GSTP1, HACD4, HBS1L, HCLS1, HCST, HDLBP, HERC3, HEXA, HLA-A, HLA-B, HLA-C, HLA-DMA, HLA-DMB, HLA-DPA1, HLA-DPB1, HLA-DQB1, HLA-DQB2, HLA-DRA, HLA-DRB1, HLA-E, HLA-F, HMOX1, HNRNPH3, HNRNPK, HPS3, HS3ST2, HSBP1L1, HSD17B4, HSP90AA1, HSPA8, HSPA9, ID2, IDH1, IDH2, IDH3G, IER2, IER3, IFI27L1, IFNAR2, IFNGR1, IFT74, IKZF3, IL10RA, IL18, IL7R, IPO8, IRF5, ISCU, ITGB2, ITPR2, ITSN1, IVNS1ABP, JUN, JUNB, KAT7, KCNAB2, KCNJ15, KDELR1, KDELR2, KIF5B, KLF10, KLF2, KLF4, KLF6, LAMP2, LAMTOR1, LAPTM4A, LAPTM5, LDHA, LDLR, LGALS3, LGALS9, LHPP, LILRA2, LILRA6, LILRB3, LIPA, LITAF, LMAN2L, LMNA, LPAR6, LPCAT3, LRP1, LRPAP1, LTA4H, LTBR, LY86, LYZ, M6PR, MAN2B1, MANBA, MAP1LC3B, MAP1S, MAP3K8, MAP7D1, MAPKAPK3, MARCO, MCL1, MCOLN1, MDH1, MFSD1, MGLL, MID1IP1, MLST8, MNDA, MPC1, MPP1, MRC1, MRC2, MRPL30, MS4A6A, MSR1, MT-ATP8, MT-CO2, MT-CYB, MT-ND1, MT-ND4, MT-ND4L, MT1E, MT1F, MT1H, MT1X, MT2A, MTMR6, MYD88, MYO5A, MZT1, NAAA, NAGK, NAIP, NAPA, NAXD, NBPF14, NCF1, NCF4, NDOR1, NDUFS2, NEU1, NFIX, NFKBIA, NFKBIZ, NFX1, NFXL1, NLRP12, NLRP3, NME2, NME4, NQO2, NR3C1, NR4A1, NR4A2, NRDC, NSF, NUDT14, NUTF2, OPTN, ORMDL1, OSCAR, P4HB, PABPC1, PAPSS1, PARP1, PATL2, PCED1B, PCF11, PCK2, PDIA6, PDPN, PDZD11, PEBP1, PELI1, PEMT, PGAM1, PGK1, PHACTR1, PHF20, PHLDA2, PILRA, PLEC, PLEKHA5, PLEKHB2, PLIN3, PLXDC2, PMAIP1, PNN, POLR2E, PPP1R15A, PPP1R15B, PPT1, PRCP, PRDX2, PRDX3, PRDX4, PREB, PRNP, PRP4K, PSAP, PSMB8, PSMC3, PTBP1, PTGER2, RAB11FIP1, RAB1B, RAB5C, RAB8A, RACK1, RAD23A, RAP2B, RASA4, RBP1, RECQL, RER1, RGS18, RGS19, RHOG, RNASE1, RNASE6, RNASET2, RNF130, RNF187, RNH1, RPL28, RPL36A, RPLP0, RPLP2, RPS21, RPS23, RPS26, RPS28, RPS4Y1, RPS6KB2, RRAGD, RRP12, S100A10, S100A12, S100A6, S100A8, S1PR2, SC5D, SCAMP2, SCIMP, SCML1, SCPEP1, SDC2, SELENOP, SELENOT, SERPINA1, SET, SF3B1, SGK1, SGMS1, SIGLEC7, SIRPB1, SLC25A3, SLC25A5, SLC25A6, SLC2A9, SLC39A1, SLC39A8, SLC48A1, SLC7A11, SLC7A7, SNAP23, SNX1, SNX17, SNX6, SOCS3, SORBS3, SRD5A3, SRP72, SSR3, ST3GAL3, STEAP4, STK17B, STK38L, STX16, STXBP2, SUCNR1, SYK, TADA3, TAF13, TAGAP, TBC1D2, TBCB, TBXAS1, TCN2, TCTA, TECR, TESC, TGFBI, TGOLN2, THBS1, THRAP3, TKT, TMA7, TMBIM1, TMBIM6, TMED1, TMED2, TMED4, TMEM123, TMEM176A, TMEM176B, TMEM223, TMEM59, TMEM9B, TMLHE, TMSB10, TMSB4Y, TNFAIP3, TNFAIP8, TNFSF13, TNIP3, TNNT1, TOMM20, TOMM5, TP53I3, TPP1, TSPAN4, TSPO, TSTD1, TUBA1B, TWF2, TXN, TXNDC12, TXNIP, TYMP, UBA3, UBASH3B, UBC, UBE2D3, UBE2E1, UQCC5, UQCRC1, UQCRC2, USF1, UTY, VAT1, VMO1, VPS11, VPS29, WBP2, WDR1, WDR74, XRCC6, XRN2, YWHAQ, ZFP36, ZFY, ZFYVE21, ZNF331, ZNF738, ZNF800, ZNF875, ZYX
Column: 41467_2022_29450_MOESM13_ESM.xlsx-Monocytes_classical-Gene
Caption: CD79A (upregulated) and CCR7, CD80, CD86, and CCL17 (downregulated) (Fig. 6f and Supplementary Data **11**)  Supplementary Data 11

Genes (180): ACCS, ADAMDEC1, ALDH1A1, ALOX5AP, ALYREF, ANPEP, ANXA5, APOC1, APOE, ARL4C, ATG4C, ATOX1, ATP1A1, ATP5F1E, BCCIP, BHLHE40, BTG2, C1QC, C3, CALHM6, CCL2, CCL3, CCL7, CD74, CES1, CIB1, CLEC5A, COX17, COXFA4L3, CRYL1, CST7, CTBP1, CXCL1, CXCL10, CXCL9, CYB561A3, CYP27A1, DDX3Y, DENND1C, DHRS9, DNAJC15, DUSP1, EEF1A1, EGR1, EVI2B, F13A1, FAM120C, FAM13A, FKBP2, FOLR2, FOS, FOSB, FTH1, GAS6, GBP1, GCHFR, GSTM1, GSTM3, GYPC, GZMA, HECTD3, HLA-B, HLA-C, HLA-DPA1, HLA-DPB1, HLA-DQA1, HLA-DQA2, HLA-DQB1, HLA-DRA, HLA-DRB5, HMOX1, HSPA5, HSPE1, IER2, IFI16, IGFBP4, IL18, IL4I1, ISCU, ITGAE, JUN, JUNB, JUND, KLF2, KLF4, KLF6, LAGE3, LGALS2, LIPA, LRRC37A2, LYZ, MAN1C1, MCL1, MFHAS1, MICOS13, MMP9, MPEG1, MRPL41, MRPS11, MS4A4A, MS4A6A, MS4A7, MT-ATP6, MT-ATP8, MT-CO1, MT-CO2, MT-CO3, MT-CYB, MT-ND3, MT-ND4, MT-ND4L, MT-ND5, MT-ND6, MT2A, MYO1D, NCF1, NFKBIA, NFKBIZ, NFXL1, NME4, NOL7, NOP10, NR4A1, NR4A2, PCF11, PID1, PLAUR, PLEKHF2, PLEKHO1, PLTP, PNISR, POLR2L, PSMB9, PSME2, PSTPIP2, PTRH2, RARRES1, RNASE1, RNASET2, RNF141, ROMO1, RPL3, RPS2, RPS26, RPS28, RPS3, RPS4Y1, RRP7A, S100A10, S100A12, S100A6, S100A8, SAT1, SDF2L1, SEC61B, SEC61G, SELENOP, SELENOS, SLC12A7, SLC15A3, SLC35E2B, SLC9A9, SOD2, SQOR, SRD5A3, STAT1, TAF13, TESC, TMEM138, TMSB10, TMX4, TRMT112, TYMP, VCAN, VMO1, WDR74, ZFP36, ZMYND19, ZNF593, ZNG1E
Column: 41467_2022_29450_MOESM13_ESM.xlsx-Monocytes_intermediate-Gene
Caption: CD79A (upregulated) and CCR7, CD80, CD86, and CCL17 (downregulated) (Fig. 6f and Supplementary Data **11**)  Supplementary Data 11

Genes (103): A1BG, ALDH1A1, ALOX5AP, ANXA4, APOBEC3A, APOE, ASAH1, ATP6V0C, B2M, C1orf54, CD37, CD68, CHI3L1, CLEC2B, CLEC5A, CREB3L4, CSRNP1, CX3CR1, CXCL1, CXCL8, DEMA1, DNASE2, DUSP1, EGR1, EMP1, EMP3, EPHB2, FCGR2B, FOLR2, FUCA1, FXYD6, GMPR, GNG2, GPNMB, GPX1, GUCY1B1, HERC5, HERC6, HLA-A, HLA-B, HLA-C, HLA-DPA1, HLA-DPB1, HLA-DQB1, HLA-DRA, HLA-DRB5, HLA-E, IER2, IFIT1, IFIT2, IFIT3, IFITM2, IFITM3, IGFLR1, IL7R, IMPDH1, ISCU, ISG15, JUN, JUNB, KCNMA1, LGMN, LILRA2, LIPA, MS4A4A, MX1, NDUFA3, NFKBIZ, NQO2, NR4A1, NUPR1, OAS1, OAS3, OPTN, OSBPL5, PDE4DIP, PGK1, PLK2, POU2F2, PSME2, RBP1, RIPK2, RNASET2, RPS26, RPS4Y1, RSAD2, S100A6, S100A8, S100A9, SAT1, SCIMP, SELENOP, SGK1, SLC39A8, STAB1, TGFBI, TMSB4X, TNFSF10, TULP4, TYMP, VAT1, VNN2, ZFP36
Column: 41467_2022_29450_MOESM13_ESM.xlsx-Monocytes_non-classical-Gene
Caption: CD79A (upregulated) and CCR7, CD80, CD86, and CCL17 (downregulated) (Fig. 6f and Supplementary Data **11**)  Supplementary Data 11

Genes (9): ADGRG3, ALOX5AP, CCL5, CD52, FCER1G, GNLY, GZMH, HLA-B, RPS26
Column: 41467_2022_29450_MOESM13_ESM.xlsx-NK_CD16_bright_activated-Gene
Caption: CD79A (upregulated) and CCR7, CD80, CD86, and CCL17 (downregulated) (Fig. 6f and Supplementary Data **11**)  Supplementary Data 11

Genes (420): ABCD2, ABLIM1, ACADVL, ACTG1, ADAM28, ADARB2, ADGRG1, ADGRG3, AHNAK, AKR1C3, ALOX5AP, ANXA1, ANXA5, APMAP, APOBEC3G, ARF1, ARF5, ARHGAP30, ARID5A, ARL6IP5, ASB8, ASL, ATF4, ATM, ATP5F1E, ATP5MC3, ATP5MJ, ATP5PB, ATP6V0D1, B2M, BANF1, BST2, BTG1, BTN3A2, C11orf98, C12orf75, C1orf162, CALHM6, CALM1, CAPN12, CAPN2, CARD16, CARD19, CATSPER1, CCDC12, CCL3, CCL5, CCR1, CCT3, CD2, CD3E, CD44, CD52, CD7, CD74, CD79B, CD84, CDK11A, CDK4, CDKN2A, CEBPD, CHRFAM7A, CKLF, CLCN3, CLEC11A, CLEC2B, CLEC2D, CLIC3, CLINT1, CLN3, CLSTN3, CMC1, COLGALT2, COMMD7, CPNE7, CRIP1, CRTAM, CSRNP1, CTSD, CTSW, CX3CR1, CXCR4, CXXC5, CYBRD1, DAPK2, DCK, DCP1B, DDAH2, DDIT4, DDX3X, DDX3Y, DHRS3, DHRS7, DNPH1, DRAXIN, DUSP16, DUSP2, DUSP8, EEF1B2, EEF1D, EEIG1, EGR1, EIF1AX, EIF3G, EIF4EBP1, EIF5A, EIF6, ELOC, EMP3, EPB41L4A, ERAP2, ERN1, ETFB, EVI2B, EVL, F11R, F2R, FAM107B, FAM43A, FAS, FBL, FCER1G, FCGR3A, FCMR, FCRL6, FGFBP2, FHL3, FLNA, FXYD5, FYB1, GABARAPL2, GBP2, GCHFR, GDPD5, GIMAP1, GIMAP7, GMFG, GNLY, GPR171, GPR25, GPX4, GRAP2, GSN, GSTM2, GZMA, GZMH, GZMK, GZMM, H1-10, H1-3, H3-3B, H4C3, HIF1A, HLA-A, HLA-B, HLA-C, HLA-DPA1, HLA-DPB1, HLA-DRB1, HLA-F, HMGN1, HMGN2, HNRNPA1, HSD17B11, IDI1, IER2, IFI16, IFITM1, IFITM2, IFITM3, IFNG, IFNGR1, IGFLR1, IKZF2, IL16, IL18R1, IL18RAP, IL2RB, IL32, IQGAP1, ITGA6, ITGAE, ITGAL, ITGB1, ITGB2, ITGB3BP, ITM2A, ITM2B, ITM2C, JADE1, JAK1, JAML, KCNK12, KIR2DL1, KIR2DL4, KIR3DL1, KLF2, KLHDC2, KLRB1, KLRC1, KLRC2, KLRC3, KLRC4, KLRF1, KRT86, LAG3, LAMTOR2, LAT2, LBH, LCK, LDB2, LIMD2, LIME1, LMNB1, LPAR5, LSM2, LUZP1, LZTFL1, MAPK1, MARCHF3, MATK, MBP, MCOLN2, MED28, MED30, METTL24, MFSD6, MGMT, MLLT3, MRPL9, MRPS11, MRPS6, MT-ATP6, MT-CO1, MT-CO2, MT-CO3, MT-CYB, MT-ND2, MT-ND3, MT-ND4, MT-ND5, MX2, MYADM, MYDGF, MYO1G, MYO6, NCOR2, NDUFA10, NEIL1, NIN, NIT2, NKG7, NMRK1, NOP10, NOSIP, NPC2, NRIP1, NSG1, NUCB2, OCIAD2, OPTN, OSTC, OSTF1, P4HB, PCBP2, PCID2, PCMTD2, PDCD4, PDGFRB, PDHB, PDLIM1, PGAP2, PHB2, PHYKPL, PIK3IP1, PLAC8, PLCB1, PLEK, PLEKHO1, PLPP5, PMEPA1, POFUT4, PPP2R5C, PRDM1, PRDX5, PRR3, PRSS23, PTGDS, PTK2B, PTMS, PTPN2, PTPRC, R3HDM4, RAB11FIP1, RAB29, RAB31, RAB34, RABGGTA, RALA, RALGPS2, RAP1GAP2, RASA2, RASGEF1A, RASSF1, RBM38, RBPJ, RGS9, RNF130, RNF166, RNF213, RPA2, RPL10A, RPL14, RPL24, RPL36AL, RPL37A, RPL7, RPLP1, RPS12, RPS23, RPS24, RPS26, RPS27, RPS3, RPS4Y1, RPS5, RPS9, S100A11, S100A6, S100B, SAMD9L, SARAF, SDHD, SEC61B, SEC61G, SELENOH, SEPTIN6, SERPINB9, SESN1, SETD3, SGSM1, SH2D1A, SH2D1B, SH3BGRL3, SHFL, SIGLEC7, SIRAL2, SLC16A3, SLC17A5, SLC38A1, SLC5A3, SNRNP27, SNRPD2, SNRPN, SPCS2, SPOCK2, SPON2, SRGAP3, SRGN, SRP14, SRP54, STAG3, STK10, STK17A, SYF2, SYK, SYNE1, SYNGR1, SYPL1, SYT11, SYTL2, TCP1, THEMIS2, TIGIT, TIMP1, TKTL1, TLE4, TMED10, TMEM123, TMEM167A, TMIGD2, TMSB10, TMSB4X, TNFAIP3, TNFRSF18, TOX, TPRG1, TPT1, TRIM22, TTC16, TTI2, TUBA1B, TUBA4A, TUBB, TUT4, TXK, TXNDC11, UBASH3A, UBE2B, UBL3, UCP2, UQCR11, UQCRH, UTY, VIPR2, VPS28, WSB1, YWHAQ, ZBTB16, ZBTB38, ZEB2, ZFP36, ZNF496, ZNF677, ZNF678, ZNF683, ZNF92, ZNHIT3, ZSCAN18, ZSWIM7
Column: 41467_2022_29450_MOESM13_ESM.xlsx-NK_CD16_bright-Gene
Caption: CD79A (upregulated) and CCR7, CD80, CD86, and CCL17 (downregulated) (Fig. 6f and Supplementary Data **11**)  Supplementary Data 11

Genes (5): H4C5, HLA-B, HLA-C, LGALS1, RPS26
Column: 41467_2022_29450_MOESM13_ESM.xlsx-NK_CD56_bright_activated-Gene
Caption: CD79A (upregulated) and CCR7, CD80, CD86, and CCL17 (downregulated) (Fig. 6f and Supplementary Data **11**)  Supplementary Data 11

Genes (25): ARL1, ATF5, BHLHE40, CCDC141, CISD3, DDX3Y, FAM162A, FCGR2B, FCHSD2, FGR, GBP4, JADE3, LMF1, NME1, OAS1, PARP15, PDE4B, RBM5, TNFSF13B, TTC24, TTN, UQCRQ, VNN2, ZEB2, ZNF683
Column: 41467_2022_29450_MOESM13_ESM.xlsx-Plasma_cells-Gene
Caption: CD79A (upregulated) and CCR7, CD80, CD86, and CCL17 (downregulated) (Fig. 6f and Supplementary Data **11**)  Supplementary Data 11

Genes (26): CCL5, CDK2AP2, DNPH1, FCGR3A, FGFBP2, GNLY, GZMK, HLA-B, HLA-C, HLA-DPB1, HLA-E, HMBS, ING2, ITGA1, NHP2, PNRC1, RDX, RPL13, RPL28, RPLP1, RPS18, RPS26, RPS4X, RPS4Y1, SIRPG, UCP2
Column: 41467_2022_29450_MOESM13_ESM.xlsx-T_gd-Gene
Caption: CD79A (upregulated) and CCR7, CD80, CD86, and CCL17 (downregulated) (Fig. 6f and Supplementary Data **11**)  Supplementary Data 11

Genes (366): AAMP, ABRACL, ACOT13, ACOT2, ACOT7, ACSL5, ACSS2, ADAM15, ADISSP, AHSA1, ALYREF, ANKS1B, ANXA5, ANXA6, AP2S1, ARV1, ASB2, ASNSD1, ATP5F1C, ATP5MJ, ATP5PB, ATP6V0E2, BBLN, BCS1L, BLOC1S1, BMS1, BOP1, BSG, C11orf58, CAB39, CACYBP, CAPNS1, CBX5, CCDC71, CCDC85B, CCL20, CCL3, CCL4, CCNB2, CD3G, CD40LG, CD74, CDCA5, CDCA7, CENPA, CENPU, CFLAR, CGREF1, CHURC1, CIRBP, CLPX, CNOT11, CNOT7, CNP, CORO1B, COTL1, COX5B, COX8A, CS, CSF2, CSK, CSTB, CTLA4, CTSC, CTU2, CUL2, CYC1, CYCS, DCTD, DDOST, DDT, DDX1, DDX21, DDX3Y, DEK, DHRS1, DMXL1, DNAJC12, DNPH1, DPP7, DRG1, DTD1, E2F4, EEF1D, EIF1AY, EIF2AK4, EIF3A, EIF3E, EIF3H, EIF4H, ELMO1, ELOB, ELP2, ENDOD1, ERGIC3, ETF1, ETV7, EVI2B, FADS1, FADS2, FAH, FASLG, FBL, FKBP8, FLNA, FURIN, G0S2, GALM, GATD3, GBP5, GDI2, GGCT, GLRX5, GNG10, GNPDA1, GPX1, GSTM1, GTF2F1, GYPC, H1-3, H1-5, HACD3, HDHD3, HLA-B, HLA-DPA1, HLA-DRA, HLA-DRB1, HNRNPAB, HNRNPDL, HNRNPF, HPRT1, HSDL2, HSP90B1, HSPBP1, HUWE1, IAH1, ICOS, ID2, IDH2, IDS, IFI16, IFI6, IFITM3, IFNG, IL17F, IL9, IMP4, ITGA4, ITGAL, IWS1, JAGN1, JPT1, KATNAL2, KDM1A, KIAA0825, KIAA1671, KTN1, LAMTOR5, LCK, LGALS3, LIMS1, LPXN, LRRC27, LRRC58, LSP1, LTB, LYAR, LYSET, MAD2L1, MAGOH, MAP3K8, MBD2, MCM2, MCRS1, MDK, MDP1, MRPL11, MRPL3, MRPL4, MRPL40, MRPS12, MRPS2, MRPS6, MRTO4, MT1E, MT2A, MTA1, MX1, MYB, MYBBP1A, NAAA, NAP1L4, NDUFA3, NDUFC1, NDUFS3, NHERF1, NME1, NME2, NME4, NOP16, NOP53, NOP58, NQO2, NSA2, NTPCR, NUBP2, NUDC, NUDT1, NUDT5, OGFOD2, PABPC1, PABPN1, PAGE5, PARK7, PARP9, PCNP, PEBP1, PGLS, PIGB, PLEKHJ1, PMPCB, POLR1F, POMC, POMP, PPARG, PPP1CC, PPP1R14B, PPP2R2B, PPP4C, PRDX2, PRDX5, PRG4, PRKAR1B, PRKCB, PRPF19, PRR13, PRRG2, PRSS21, PSMD6, PTGES3, PTGR3, PTPMT1, PTPRCAP, PTTG1, RAD23B, RARS1, RBBP6, RBFA, REEP5, RGS10, RILPL2, RNF145, RNMT, RNPS1, RPL12, RPL21, RPL22L1, RPL27A, RPL31, RPL36, RPL37, RPL7, RPL7A, RPL8, RPLP1, RPS21, RPS26, RPS27, RPS27A, RPS29, RPS3, RPS4X, RPS4Y1, RPS8, RPS9, RPSA, RPUSD4, RRP1, RRP9, RSL1D1, RSL24D1, RSRC2, RTKN2, S100A11, SAXO2, SCARB1, SCNM1, SDC4, SELL, SEMA4D, SERPINB1, SERPINB9, SF3B6, SFPQ, SFT2D1, SGTA, SH2B3, SH2D1A, SLBP, SLC19A1, SLC1A5, SLC25A6, SLC68A1, SMARCC1, SMNDC1, SMYD2, SNAPC5, SNRNP25, SNRNP70, SNRPC, SNRPD1, SNU13, SNX5, SOD1, SPATS2L, SRGN, SRM, SSB, SSBP4, ST8SIA1, STAMBPL1, SYCP2, SYTL3, TAF15, TELO2, TGS1, THEMIS, THOC7, TIGIT, TIMM13, TK1, TMEM134, TMEM165, TNFRSF1B, TOX2, TPM4, TPRA1, TRAT1, TRIM28, TRMT112, TUBA4A, TXNL4A, TYMP, TYMS, TYSND1, U2AF2, UBE2L3, UBL4A, UBL5, UCP2, UFC1, UQCRQ, URI1, URM1, UTY, WDR77, WIPF1, XRN2, YDJC, YY1, ZBTB45, ZC3H15, ZNF207, ZNF749, ZNG1A, ZNHIT3
Column: 41467_2022_29450_MOESM13_ESM.xlsx-T_regs-Gene
Caption: CD79A (upregulated) and CCR7, CD80, CD86, and CCL17 (downregulated) (Fig. 6f and Supplementary Data **11**)  Supplementary Data 11

Paper: PMC8975885 (part 4 of 8)
